Paper: PMC12723273
Gene lists read by software from the paper's tables and supplementary files (Rummagene). Names were converted to human gene symbols, whatever the organism studied; row order is not kept.

Column: mmc1.pdf-0-Sample_ID
Genes (11): AK5 AK6 KRAS AK2 AK7 AK1 LZTR1 AK8 AK4 AK3 PTPN11

Column: mmc2.xlsx-Table_S1-Supplemental_Table_S1_Top_100_DEGs_in_each_cell_type
Genes (838): S100A2 PDLIM3 ZNF117 CMTM7 DEGS2 LINGO1 CLDN4 BACE2 DCN ENG KRT7 FXYD3 CALCRL MEF2C CFD COXFA4L3 IL7R MRAS DSP IL2RG TMEM164 HSPA8 MCOLN3 RASSF4 ADGRG1 ID1 DIO2 GGTA1 TACC3 FSTL1 C1orf162 CSRP1 RHOBTB3 ITGA6 MOXD1 RND3 SRGN RDX SEC11C IFFO2 TMT1A ZNF521 LRG1 FBP1 RAB32 ISYNA1 PLXNC1 SEC14L1 SDC2 SPON2 CD53 LAMA2 ITGA5 CD3G MAOB FBLN2 KLHDC8B PEA15 GIMAP6 KLF9 SMAD1 GADD45B COL5A2 ITGB1 SCD S100A7 SPI1 FTH1 TMEM184A ELF3 VGLL3 TTYH1 ARHGAP15 ENPP2 ARHGAP29 CX3CL1 GJA1 FLNA ATF5 GAS2L3 NCALD NR4A3 AQP3 SDCBP MRPS6 FTL CDC42EP3 CCL28 SLC11A2 UCP2 FZD1 IDH1 ANGPT2 KCNN4 SMOC2 CYB5A CLU CTSH PLPP1 SLC25A5 FEZ1 GGCT SOX9 DKK3 PEX11A RGS16 PTGS2 ARMCX3 TBC1D10C HYAL2 MYO1G PTCH1 AIF1L ARHGDIB S100A9 GPSM3 S100A8 SLC22A4 ASAP3 PREX2 ACSL1 AACS NR2F2 RARRES2 ST3GAL6 FILIP1L DSC2 LAD1 CPVL BNC2 FRMD4B POSTN CALML5 LYPD3 ALOX5 RNF144B ARL15 FXYD5 LY6E GPX3 CALM2 BANK1 GALNT7 LMO2 IGFBP3 ANGPTL4 SGK1 KCNK7 NRGN LTBP1 QPRT AKR1C3 COXFA4L2 FASN CD48 GK5 MITF ACTG2 MFSD12 PCDH7 CERS4 SLC43A3 FBLN5 IL3RA EDNRA SOD2 NAV2 DBI TUBB4B FGFR1 BATF3 KANK2 CLEC7A SCUBE2 DSG1 CDH11 AQP1 PGF BIRC3 GNG2 AGPAT1 ACTA2 GSTP1 LYN TXN H2AC6 MXRA5 AKAP12 COX7A1 ISG20 BBLN PMVK CRIP2 SYNPO2 COL6A3 GLTP SLC12A2 EMP3 INHBA IFITM3 LMCD1 TNFRSF1B SRPX SHROOM3 ITGB4 PCSK1N IRF4 POU2F2 ADAMTS1 TMEM97 PHLDA1 C2CD4B CST3 NFIB SCRG1 NTM CD52 VMO1 CTSS S100A14 VASN VAMP5 DHCR7 HSD11B2 TTC39B HLA-DRB5 RGS10 HMOX1 FCGBP MAL CD83 LIMS2 SNCG SDC4 RORA CCDC102B GIMAP7 CCN1 DEPP1 SH2D2A HEG1 ATP1B1 LTB GPRC5C HLA-DRB1 PRCP RHOV BRI3BP SNCA FOXC1 AHNAK2 IFITM1 SOX18 ASS1 SPRY1 SPOCK2 FARP1 HLA-DMA GUCY1A1 CERCAM NUCB2 WIPF1 IFI30 PCOLCE KCNK5 VSIG10L CPNE5 RUNX3 IGFBP2 LDHB LUM PTPN7 SLC2A1 TNS2 SYNPO DBN1 CLSTN3 SOD3 FRZB MFGE8 RGS2 TFCP2L1 AIF1 RAMP2 GYPC GPC4 DAPL1 ITM2C PTCH2 NIBAN1 S100A4 FCER1G TMEM45A CRYAB FADS1 ADAM15 CD37 RAC2 ZBTB16 RAB11FIP1 NME1 PTPRB C1QTNF1 IL1R2 CITED4 AOC3 GIMAP1 MELTF TINAGL1 ELK3 PLAAT3 S100A6 PTPRC ACTG1 CD1A EMP1 CYP1B1 SLITRK6 COL6A1 PLCB1 PPP1R14A COTL1 SOX6 MNDA RASIP1 IQGAP2 EVPL TACC1 ALOX5AP EGR3 DNASE1L3 SAMD5 DPYSL2 FABP5 COLEC12 KRT1 TUBA1C MATN2 RGS1 ADA2 MSMO1 NR1H3 CAV1 SLC60A1 SLC7A5 ADGRL3 ITGA2 LAMA5 SVIP LBH PDCD4 SLC2A3 TGFBI RBP7 GPM6B CAPG CAVIN3 PLPP3 DOP1B EN1 SLC7A8 PTPN6 PCDH1 SFN SPTBN1 FMNL1 GMFG CALD1 TINCR VAT1 ANTXR1 ACSS2 CYB561A3 CLDN7 SLC25A4 GADD45G GAS1 SLFN5 TACSTD2 GPD1 STK10 LY6D ITM2A SCARB1 TSPAN18 TPM2 S100A1 MACC1 WNT7B BGN SELENOM RBP1 HCLS1 TCF4 CEBPA HSPA6 SERPINB6 KRT19 NOTCH4 CRISPLD2 ENO1 CD63 YWHAH EMB C19orf33 ALDH2 CSTA IFITM2 NCOR2 TNS1 PDLIM4 TRIB2 ADTRP DNAJB1 EFNB2 CTNNBIP1 KCNAB2 DAPP1 ITGA4 MSRB3 FN1 MT1X COL5A1 CYP27A1 S100A16 EPAS1 DDR2 TGFB1I1 PPARG KCNJ15 DMKN SORL1 CTSD IDO1 FXYD6 PHACTR1 TIMP2 CYBRD1 RCAN2 PLPP5 SBSN KCTD12 RBM47 GPR160 MT1F DGAT2 FCER1A LAMC2 SYNJ2 IFI27 NNMT TSC22D1 SOAT1 SGCE PRSS23 CD248 TMEM54 GPX1 TMSB4X BASP1 LGALS3 SLC16A3 C1S C11orf96 GLIPR1 TMEM204 IGFBP4 UNC5B PYCARD NICOL1 CRIP1 ELOVL5 CTSB C1orf122 APMAP HLA-DQB2 C1R FNIP2 CSTB CYTIP JAG2 JUP RAPGEF3 FOXP1 LAMA4 KRT15 HOPX ASPN PLEKHO1 GFRA1 ITGA7 MYC DST GPR155 KRT17 ARL4C CST6 SPINT2 CA12 ACTB TM4SF1 SH3BGRL3 LRP1 KRT18 PXMP2 SAT1 CRABP2 COL18A1 CXCL3 TYROBP INSIG1 MGP LSP1 SYNM GOLM1 APOD ARID5A RGS5 FAM162A HACD2 ANXA5 MUC1 SOX4 GMPR CPE NR4A2 APOE AR SPINK5 IER5 TUBA1A DSG2 IGSF6 HRH1 PEX16 ID4 SPARCL1 ANKRD36C FBLN1 LIMD2 ANXA6 NOTCH3 ELAPOR1 NDRG2 LRATD1 NEDD4L GJB2 TIMP3 MDK AEBP1 DUSP2 CALML3 S100B TAMALIN TBX3 SLAMF7 BMP7 HLA-DQA2 LOXL1 RBPMS THBS2 HSDL2 BCAM EPS8 RFLNB CLTB KRT14 IRX2 SERPINH1 PMP22 DEFB1 MCM5 CORO1A NSG1 IL32 CCDC3 TIMP1 LGALS1 LAMA3 BAMBI MT2A KLRD1 CCND1 LHFPL6 CCDC80 GNG11 COL4A2 CCL19 CIB2 CREB5 LAMB1 KRT10 WARS1 MYO5A PLAC9 EHF NMB ZEB1 ADCY4 NHERF2 TYMP EGFL7 IMPA2 TMEM91 ICAM3 ZEB2 SLC26A2 CNFN ENTPD1 SPARC TNFSF13B IGFBP7 DUSP4 ANGPTL2 ALDH3A1 ST3GAL5 CD74 ST3GAL4 XBP1 GCNT2 EFHD1 ECHDC1 CSF2RA NCF2 RGCC CAVIN1 EPDR1 TSC22D3 CSPG4 ABI3 CYSTM1 CD34 PON2 CD2 CPXM2 ATP2A3 COL7A1 CLDN1 CD3D APCDD1 CD14 CRACR2B NRARP PDE4B SH3KBP1 FLT1 KRTDAP EGLN3 CD69 ADIRF GPNMB TFRC RAB25 MMRN2 HADH ACAA2 TKT LST1 HLA-DQA1 BST2 LCK HLA-DPB1 ALCAM SFRP1 PALLD APOC1 TXNIP ID2 CTSK SPN IL18 CD59 PHGDH CXCR4 HSP90AA1 HLA-DQB1 KLF5 LTBP2 BICC1 COL14A1 CYBA CXCL16 RCAN1 CHCHD10 NTRK2 MYL9 PMEPA1 EMP2 SLC16A7 MAP1B NRP1 COL1A1 IGFBP5 CIITA COL1A2 HES4 CYYR1 EPCAM PIK3R3 HLA-DRA VWF A2M SHF HSP90B1 CXXC5 CGN ID3 SDC1 TGFBR2 GSN LSAMP HTRA1 PMEL CXCL8 RASGRP3 HSPB1 CLIC4 KLF2 COCH PRRG4 RUNX1 DOCK9 TSPAN33 CITED2 CELF2 HSPA5 INHBB KRT8 QPCT TXNDC17 IKZF1 NPDC1 CCN2 GLUL HLA-DMB HMCN1 HCST PERP LCP1 SERINC2 SPON1 PKP1 PRKCB PXMP4 CXADR PRXL2A HLA-DPA1 HILPDA APP PLIN2 WNT5A LGALS7B VWA1 CD3E KRT16 LGALS7 TF GLRX GBP4 CMYA5 TPM1 COL6A2 CCDC88A LMO4 ETS1 SERPINE2 IFI6 PLAUR PGRMC1 MFAP2 SERPINF1 ADAM12 DHCR24 PLPPR4 TRIM29 TPD52L1 FYB1 FDPS EMILIN1 FST CTSZ EPS8L1 FBXO32 EFEMP1 VIM AGPAT3 RAB31 CDH13 ITGB2 RAI14 ITIH5 LDHA PDK3 TSHZ2 COL4A1 TMEM150C S100A11 RNF152 OTUD1 CD84 ALDH1A1 PLAT CXCL14 MYH11 SORBS2 TMSB10 PDGFA MARCKSL1 SLPI FGL2 NEDD9 PPIF INPP4B MGST1 CD24 MLPH DYNLL1 SEMA3C TNC TRPS1 WFDC2 RPS6KA2 PXDN ATP1A1 C1QTNF6 SERPING1 LAPTM5 HSPG2 PLA2R1 TAGLN KRT5 COL12A1 SLC5A3 MYLK PLXND1 TUBA4A MYADM ST8SIA4

Column: mmc3.xlsx-Table_S2-Supplementary_Table_S2_DEGs_between_fibroblast-1_and_fibroblast-2_cells
Genes (329): ENPP2 ADAMTS1 MT-ND2 PPP1R15A SDC1 CCL19 EMP2 RFLNB RPS8 SPARCL1 WNT5A TYMP IGFBP7 MYC CTSH CXCL1 LGALS3BP SLC2A3 HLA-B CYP1B1 COL6A5 CCDC71L STMN2 LMO4 ADM ALX4 COL18A1 DNAJB1 HLA-A CLU RPL37A YBX3 HSPA2 ROBO2 PPL AEBP1 RPL8 PGRMC1 RPS27A PTMS PTCH1 PLTP LIMCH1 AKR1C1 ANGPTL1 DPEP1 CFH CDH11 TNFAIP3 COL11A1 C1S MAFB VGLL4 MFAP2 DCXR CLEC3B H3-3A PALLD IFITM2 HTRA1 CD44 CEBPD GREM1 RPS2 HSPA6 FZD1 TRPS1 TUBB GLI2 CTHRC1 APOC1 CYP7B1 FHL1 CTSB KRT17 APOD SVEP1 DUSP1 CRABP2 RPL4 LGALS3 CRABP1 ZFP36 KRT16 SERPING1 NR4A1 TPM1 ANK2 F2RL2 ECM2 BASP1 CEBPB PDGFRL NR4A2 MEOX2 NCOA7 CILP RPSA F13A1 RPL6 RPL30 STC1 EMID1 ICAM1 KLF4 SLITRK6 CRISPLD2 FOSB CFD PTGIS RPS13 NAMPT ASPN KREMEN1 PTH1R RPS5 DKK3 FGL2 FBN1 SOD2 ENHO IFITM3 NNMT SERPINF1 COL21A1 VMP1 INHBA VGLL3 RPS14 KLF6 B2M SEMA3C F2R IL32 SASH1 CENPW CCNL1 SOX4 SEMA3G TFAP2A MAN1A1 CHRDL1 MAP3K8 SQSTM1 MRPS6 IRF1 VASN SOX18 THBS2 APOE MGP CXCL3 HSPG2 TNXB AKR1C3 EMX2 HSPH1 HS3ST6 NFIB MT1E SDCBP PTGDS TMT1A GPX3 CXCL14 CYBRD1 CLEC2B LRRC17 IGFBP6 FBLN2 IL1R1 PLPP5 HSPA1A MT1M C1R SLC5A3 SAT1 DIO2 GPNMB RARRES2 BMP7 HLA-C PDGFRB REV3L STEAP4 MAGED2 SPON1 ACTG1 DKK2 ACKR3 RACK1 TNFAIP6 AOX1 TIMP1 CD74 ZFP36L1 ENPP1 RPL3 CXCL12 COMP NRP2 SERPINE2 TFPI EDNRA CP ADRA2A IGFBP4 IGFBP2 NOVA1 TCF4 CTSC MEF2C DCN RPL10A JUNB IL6 PLA2G2A MFAP5 CRYAB RPL5 MGLL OSR2 FILIP1L RAB34 TNMD PLPP3 S100A13 VCAM1 MXRA5 SET RPS4X PROS1 PI16 JUN CH25H C11orf96 IL6ST SFRP2 NPM1 USP53 NFKBIA BHLHE41 MEDAG COL24A1 C3 ARRDC3 LAMC3 G0S2 RPS3A AOPEP NPC2 CCN1 SMOC2 FGF7 MEIS2 ISLR RRAD MT2A FOS SOCS3 PMEPA1 FOXD1 ITIH5 SPON2 GSN FSTL1 NFIA CDKN1A TUBA1A CSF1 THBS4 ABI3BP SNED1 EFEMP1 RND3 PAPPA TMEM176B HSPA1B MGST1 PTMA RPL7A SOD3 TNN CCN5 NDNF LTBP1 PCSK1N PGM2L1 KIF26B GAS6 CCL8 ADH1B HAS2 STMN1 AHR MT1X PPP1R14A DEPP1 KLF2 GAS1 RPS7 FBLN1 PCDH7 CST3 RPL18 DAAM2 CXCL2 TNC RGS16 PODN KLF9 DPT EGR1 HNRNPA1 GADD45B SCARA5 SLC26A7 MMP2 CAV1 LRP1 CCL2 CCDC3 LAMA4 ATF3 TNFAIP2 CCDC80 NFKBIZ TMEM158 PRDM1

Column: mmc4.xlsx-Table_S3-Supplementary_Table_S3_DEGs_in_keratinocytes_between_AK_and_NS_cSCC_and_NS_and_cSCC_and_AK_samples
Genes (370): GADD45B ID3 CFAP251 GPR15LG BTG2 LGALS7 DUSP1 LY6E ISG15 TAGLN2 TNFSF10 SERPINB4 FGFBP1 TGFBI APCDD1 FLG SEM1 TPT1 RPS4Y1 SELENOW LGALS7B GGCT CD99 GRN CLCA2 CREG1 RPS3A ORAI1 KRT2 IFI44 FOSB PGK1 JUNB IER3 S100A16 IGFBP6 PPIB STMN1 C1R ATP2B1 MGST1 VSIG10L2 S100A8 CAPN2 COXFA4 ENAH UQCRQ TKT KRT17 MYL6 ATP6V0B ATP6V0E1 TM4SF1 CFL1 YWHAQ RPS25 LGALS3 HLA-DQB1 MX1 CCNL1 UQCRH NDUFS6 PLEK2 MT-ATP6 CTSC EEF2K SLC39A6 RPL13 BNIP3 NDUFB4 NDUFS5 ATP1B1 SOX9 CARHSP1 GLUL CDH3 ZFP36L2 BST2 CNFN TPM1 NRARP ACTB MT1X PSMB1 FOXC1 CALML3 GATM SPINK5 SNRPG PFN1 COX7B CA2 NUCKS1 RRBP1 MYO1B PRSS23 FSCN1 FXYD3 JUND APOL1 PPIA CST3 FOS EEF1A1 RIC3 APOE FAM162A KRT14 KLF4 PDIA3 CCL27 PMEPA1 IFITM3 MT1G PSMA7 NDRG1 CRIP1 ROMO1 KRT6B TIMP1 ATOX1 PGAM1 XAF1 ACTN1 DEGS1 ANXA1 SBSN NFIB KRT10 BSG TUBA1A RPL10A FAT1 ATP5MF RORA PDZK1IP1 HLA-DRB1 RPL35A CIB1 NFKBIA CD47 MT-ND3 APOC1 C1S RPS4X SOX4 IGFL3 CTSB CHCHD10 SOSTDC1 SAA1 ENO1 AK2 PSMB9 FHL2 FGFR3 BASP1 HIF1A CLDN4 SH3BGRL3 CD24 KRT6C S100A11 CHI3L1 H2AC6 MT1M ITGB4 KCNK7 TPM4 JUN MMP28 ELOB CYCS RPL3 CSRP2 RPS6 TNFRSF12A CALM1 GJB6 HLA-C DSG3 MT-ND5 PSME2 IFI6 MT-ND4L IGFBP2 COX6C NOP53 HMGN2 CD151 TMEM54 NACA NFIX SERPINB3 S100A10 CYBA EIF3L TYMP MT-CO3 FLNA RPL6 C12orf75 PLAU TXNIP TMSB10 HLA-A PDLIM7 RBP1 GPX1 HOPX PPP1R14B RPS28 ALDH3A2 CXCL14 RPL9 LYPD3 PPP1R15A SUB1 CD74 S100A2 MT-CO1 UQCR10 AHNAK2 MT-ND1 OCIAD2 TIMM13 CARD18 PRDX5 IFI16 PTN SPRR1B TNC ARPC1B LGALS1 KRT15 GADD45GIP1 PITX1 DSG1 SQLE MIF CALML5 KRT6A PSMB5 MRPL41 FOXN3 ID1 LGALS3BP GAPDH H1-2 PHGDH S100A9 RPS26 S100A4 PTPRZ1 CHCHD2 CHP2 C1orf122 ATP1A1 GBP1 CCND1 LSP1 FABP5 EXPH5 HLA-DPB1 AQP3 RPS24 IER2 SLC2A1 SEC61G TXNDC17 SELENOP ATP1B3 SFN DCD GADD45A KRT16 GSTP1 EIF3F LTBP1 MDFI EMP2 KRT1 RHOD GATA3 TUBA1C ZFP36L1 DDIT4 S100A6 CSTB PYCARD C1QTNF12 CST6 PDLIM1 HLA-DPA1 RPL21 SDCCAG8 GPX4 SYT8 PRDX1 SAT1 GPI KLK11 ALDH3A1 MT2A CAV1 ALDH2 PALLD BEX3 P4HA2 RPLP1 ITGA6 TPPP3 DSC2 CD81 PDLIM4 ITPR2 CDHR1 TPI1 SFRP1 PKM GPX2 PDPN IFIT3 CALR SULT2B1 MT-CYB CRABP2 CLEC2A STAT1 DMKN MRPS15 AP2M1 CTSD HLA-B CSTA LAMB3 COL17A1 PTTG1 MT1E SERPINB1 RPL4 POU2F3 GSTM3 IFI27 BCAM C19orf33 PGF AKR1B10 MMP7 JPT1 IMPA2 HLA-DRA TMEM45A B2M UBE2L6 PSMB2 RPS20 CAV2 MT-ND2 GJB2 PSME1 IL18 SERINC2 VSNL1 RPL39 PLAAT4 GJA1 S100A7 PLLP ODC1

Column: mmc5.xlsx-Table_S4-Supplementary_Table_S4_DEGs_in_T_cells_between_AK_and_NS_cSCC_and_NS_and_cSCC_and_AK_samples
Genes (317): MRPS34 RPS27L ZFP36L2 KDM6B ATP6V0E1 ASH1L CD3E BRD2 MRPL51 AAK1 ERN1 ACTG1 MT-ATP8 ANKRD36C MXD1 RPL36A RBX1 BCL11B RPL39 UBE2L3 PTMA DBI KRT10 KRT5 TXN ATOX1 PSMB8 HEXIM1 TC2N NR4A2 RAC2 TMED9 TSPYL2 PTMS NKG7 ELOB PSMB6 RHOG TXNDC17 CD7 PERP APOBEC3G CALM3 S100A2 PTGER4 MT-ND2 UQCRFS1 GZMB CHCHD2 ATP5MC3 SIT1 KRT14 FKBP1A CARD16 ID2 RPS28 MYL6 IL7R JPT1 RPL41 HLA-DRA PMVK CCL4 CYBA TNFSF10 NUDT5 PA2G4 DNPH1 ATP5F1D SUMO2 HNRNPH1 GNAI2 MT-ND4L PRDX5 TRAPPC1 IL2RG CALR SH2D2A NCOR2 TIGIT PSMD8 LENG8 POLR2I N4BP2L2 PMAIP1 RPS27 CALM1 SRM CTLA4 CSNK2B IL2RA NDUFS6 POMP TNFRSF4 COX6B1 BBLN MT-CO1 TXNIP TLE4 NDUFS5 ARPC4 CLIC1 RPL26 LMNA RGCC RPL37A CORO1A GBP5 CSKMT DYNLRB1 ANAPC11 GNAS PSMA7 TUBB ARPC3 PHB1 SERF2 ATM RPS10 PHPT1 GZMA COPE BSG KAT6A RAC1 CD44 PPIB MTCH1 NOP53 GOLGA8A PSMB3 S100A9 MT-CO2 NDUFA6 GADD45G ZBTB7A TRAT1 CST7 ISG15 BRK1 XBP1 KRT6A IL6R UQCR10 DUSP2 VAMP8 RANBP1 ATP5PF TCF7 COX6A1 NEDD8 PARK7 UCP2 KAT6B COXFA4 RPL22 ATP5F1C RPS21 TRABD2A SUB1 RPL36AL S100A7 NKTR APRT DCN PPP1CA PSMB9 TNF RPL23A GNLY HLA-B PGAM1 PSMB2 CORO1B ACTB UBE2L6 FKBP4 TPI1 SLAMF1 HMGN2 RHOC SYNE1 ABI3 PSMC5 VAMP5 CASP8 IFI6 CD27 GTF3C6 RPS25 TYMP RPS29 PSME1 ENO1 BATF MT-ND3 CCL5 ERH PTPN6 PLEC FOXP3 GAPDH S100A8 H3-3A COX5B SYNE2 SAT1 NR3C1 PSME2 OAZ1 CD40LG LPAR6 MRPL20 PRDX2 SRP14 CXCR4 BANF1 SLC25A6 HLA-A FOXP1 GADD45GIP1 LAG3 FOSB GMFG CD8A CARHSP1 CTSC C12orf75 CD2 ARPC2 PFN1 C19orf53 SORL1 CD3G SH3BGRL3 UQCRH FABP5 NDUFAF3 PMF1 TNFRSF9 SFN RNF187 CYTH1 RPL38 ETV6 USP9Y RPL37 ATP5IF1 UQCRQ PYCARD CD3D UTRN RCBTB2 CTSD RPL17 SOCS1 AKAP9 ARHGDIB HLA-DRB1 VPS28 PKM BST2 SNRPB LY6E CD74 JUN IFI27 NDUFS8 DUSP4 TAGLN2 LSP1 ANKRD28 AP2M1 MT-CYB NDUFA12 CD247 AP2S1 SLC38A2 CAP1 TUBA1B ANKRD12 LCK EDF1 COX5A ICOS B2M AHNAK TNFRSF18 GBP2 GUK1 ATP5MF RPL21 IFITM2 IL32 LDHA PCNX1 ANXA2 CHMP2A PSMB1 HSPA1B RSRP1 MT2A COX8A S100A11 RACK1 EEIG1 RPS26 CXCR6 CFL1 RPL34 RPS3A GSTP1 ATP2B1 PRRC2B ANXA1 NOP10 CCND2

Column: mmc6.xlsx-Table_S5-Supplementary_Table_S5_DEGs_in_B_cells_between_AK_and_NS_cSCC_and_NS_and_cSCC_and_AK_samples
Genes (623): SLC2A3 IKZF3 FTL CYB561A3 CST3 NKTR GOLGA8A PRRC2B CIITA HLA-DQB1 KDM6B RPL12 CD44 CD22 RSRP1 MT-CO1 TMEM259 AKAP13 HLA-DQA2 RPL17 ACAP2 GJB6 CD74 RBM25 NUCB2 HECTD1 COTL1 RPL11 GADD45A ACAP1 ANKRD12 TMC8 WIPF1 MED13 HCLS1 VASP RTN4 RPL39 MBNL1 MT-ND4 MYL6 PRP4K MYH9 ITSN2 ENDOG TMSB10 TNFRSF13B KRT5 SEC61B PHKB DCK FOXP1 CXCL14 BST2 AKNA STK17A MDM4 PPIB SRSF4 PTGDS RPS25 HLA-DMB RPS24 RPS27A ADAM28 SMIM14 RPL36A ANKRD44 JAK1 RALGPS2 KMT2E EIF2AK4 RPL28 REL YIPF4 EEF1A1 PRPF38B RPS3A TGOLN2 LIMD2 TNRC6A ERICH1 KRT16 ZNF292 TPP1 CHD2 CBX3 SEC61G CELF1 RPS10 RBMS1 KRT6B S100A2 SNRPF SET RABEP2 PLD4 IFI16 RPS12 ARGLU1 FABP5 NCKAP1L USP34 MAP4K4 JSRP1 STX7 ERN1 TBC1D10C N4BP2L2 HVCN1 ZMYM2 FUS CD79A CHD7 RPS11 BDP1 HMGN1 PHPT1 COMMD6 KDELR1 CYBB WSB1 TAF1D DNM2 TENT5C EML4 RPL5 CD40 UPF2 FSCN1 PPP3CA PAK2 HSPA5 TMEM208 SFN VPS35 CENPC ACTR2 LMAN1 PAX5 MT-CO3 GNB4 USP15 G3BP1 FNBP1 RPL26 PDE7A CD83 SEC11C RPS28 MIDEAS KRT6A PRRC2C CNTRL SPAG4 ACTG1 KDELR2 TRAF4 KRT15 MBD4 DAZAP2 RPS15A PHIP LRRFIP1 SELENOM NOP53 CAPZB AFF3 MPEG1 CIMAP1B ARHGAP45 RNF19A PDCD4 PCSK7 NCOA3 ARPC1B ACTR3 SETD5 SYPL1 EIF1B ARHGAP24 YWHAZ SRSF5 SYNGR2 ROCK1 MT-ATP8 RPSA COX5A SELENOS RSRC2 CALR GNB1 ACTB AHNAK CASP8 HNRNPA3 CORO1A STK4 ZNF800 DDX3Y TIMP1 PRPF40A ISG15 MT-ND4L S100A9 TPST2 RPL23A MT-ND3 RPL4 ABI1 PKM ADD1 AKR1B10 SERF2 DGKD MEI1 TPM3 CD69 RPL23 COL17A1 RPN2 HLA-DRB1 GSTP1 TTN RPN1 HNRNPA0 ITM2C CTNS SREK1 PTMS HSP90AB1 RPL14 PCF11 RPL37 LMAN2 WNT4 TNFAIP8 PRKD3 PCM1 SPCS2 ATP2B1 LAPTM5 DOCK8 ELOVL5 STAT6 RPL6 DPEP1 RPL27 OGA RPL18 CD48 S100A14 PNISR CYBA MT-ND5 CYLD RPL29 ZBTB7A FNBP4 RPL15 ZBP1 R3HDM2 DDX17 KRT14 PRKCB CELF2 BCL11A RPS29 PPIA RCSD1 SCAF11 CHURC1 GYPC LYSMD2 RAPGEF1 PARP14 FCRL2 SRSF10 PRDX4 ITGA4 DNAJC1 SSR4 SPTAN1 DDX39B CD52 SLC2A1 RPLP1 NACA GLRX MYL12A ARID1B PHC3 ZCCHC7 ATM ITGA6 H3-3A SRM CITED2 EEF2 SP100 ITPR1 C12orf75 ZNF207 JUN UQCRQ RPS7 TMEM54 BLK LTB CLPTM1L ZBTB20 AFF4 DHX36 HERPUD1 IER3 HLA-A RERE NUFIP2 RPS16 PDZK1IP1 RPL37A CSK S100A7 RPS13 BASP1 HNRNPU TRIM38 CLIC3 ASH1L ATG12 SELENOK AFTPH ATF7IP MSN H2AC6 PSMB7 RGS10 DAPP1 HNRNPL XPO1 RPL27A TNFRSF13C SRSF11 ISG20 TMSB4X IFI6 RPL34 RIC3 RPS26 ARPC3 NEMF RBM39 MTCH1 DDX21 LAT2 CD24 RBM3 SPCS3 AMD1 SF3B1 VPS13C PFN1 GZMB MT-CYB SLC25A37 FURIN MEF2C DST RPL22 BTG1 UBE2D3 SPCS1 RPL30 GJA1 SF1 EZR BTBD2 IFNAR2 WDR1 PDIA4 CLDN1 IKBKB CHPF MYCBP2 SLAMF7 STRBP LNPEP HMGB1 STK17B DEK SDF2L1 CREBZF ETS1 DNAJB6 MT2A KTN1 PARK7 NFATC2IP PNN MLLT6 PITX1 TYROBP TPT1 TMEM59 ALOX5 RPLP2 TUBB CDC40 KDM5A RPL9 IFI27 IRF8 RPL38 SPIB SLC20A1 PSAP RPS4Y1 FKBP11 HLA-DPA1 SELL MYDGF RPS3 CD37 HLA-DPB1 PARP15 TRAF3IP3 TMEM64 BIRC3 MANF COX4I1 ARL4D S100A10 CDC42SE2 JMJD1C HNRNPK CCAR1 ARSA SSR2 SETX HLA-DMA FCMR RPS21 SH3BGRL TXNIP HNRNPC FLNA TNFRSF17 XBP1 MACROH2A1 PHTF2 ENO1 CD82 BCLAF1 RPL35 SPG7 CD38 DYNC1LI2 IKZF1 EPS15 CCND1 TMEM123 HES4 TMA7 MZB1 H1-10 HLA-DRB5 NCOR1 TUBA1A CRELD2 GAS6 ANXA1 H1-2 DICER1 JUND DDX5 ARF3 LCP1 SNX29 MT-ND2 MT-ATP6 KLF6 CHD1 RPS23 ERLEC1 S100A16 CRIM1 MT1E SMG1 PTPRE DCN TRIM22 CALM2 ARHGEF1 NONO MS4A1 EEIG1 PERP SWAP70 WNK1 RPL36AL RPS20 LBH SRSF7 SFPQ CREB3L2 RPLP0 DBNL RPL32 CD63 PABPC1 TRAM1 RPL41 RPS8 PTMA RPS6 HNRNPA2B1 CNN2 RPS17 TRIM56 CYRIB LUC7L3 RPS27 MEF2A RIPOR2 ARPC2 LENG8 BOD1L1 PPP1R14B RASGRP3 NFKB2 CDK13 HNRNPH1 PTPRC TMC6 FAM107B DERL3 IQGAP1 EVL RABAC1 LGALS1 MBP BPTF NIN TNRC6B SP140 SMCHD1 SRPRB SERP1 SPATS2L PAFAH1B1 TMED9 SP110 RPL19 RPS2 MAP3K2 S100A8 ZFP36L1 CYTH1 FAM133B RBM5 MT-ND1 MT-CO2 SDC1 TAOK3 TRA2B PDIA6 ETV6 HSP90B1 HDLBP TUT4 GRK2 KMT2A RRBP1 SLC38A1 DSC3 GAPDH TMEM154 NDUFA10 GPNMB RESF1 NAP1L1 IFI35 BANK1 UBA52 SEL1L HMGN2 HM13 HLA-DRA HLA-DQA1 PHACTR1 PHF20 SERPINF1 RNMT APP TMEM258 RPL13A LY6E UBE2G2 LAMP5 NUCKS1 PAN3 RPL7 CAPZA1 NFKBIA MAN1A1 RPL31 MYOF CD27 RHOC RBM26 MECP2 CWF19L2 ARHGAP17 SSR3 INPP5D TLE5 UTRN RPL21 CDC42 TRA2A PCBP2 MACF1 TRAF5

Column: mmc7.xlsx-Table_S6-Supplementary_Table_S6_DEGs_in_K6_keratinocytes_between_AK_and_NS_cSCC_and_NS_and_cSCC_and_AK_samples; mmc8.xlsx-Table_S7-Supplementary_Table_S7_DEGs_in_K6_keratinocytes_between_AK_and_NS_cSCC_and_NS_and_cSCC_and_AK_samples
Genes (575): KRT2 COX7B APCDD1 MRPL4 ITGB4 EEF1B2 HIF1A SELENOW FXYD3 RHOC MT1G S100A7A RPL38 ATP6V0E1 EPHB6 TMEM79 RPL10A RPS4X PTGFRN RBP1 TAGLN2 IFI16 GAPDH COMMD6 LAD1 RPS23 GSTO1 ATP5MJ LAMB3 PSMB9 ATP6V0B TPM1 MDFI TRAPPC6A MT1E OLFM2 TMA7 ACTN1 MT-ND1 RABL6 PGF SQLE ITGA6 DBI ATP1B3 KRT1 SDR9C7 CALR C1orf122 CTSB SPRR1B SPRR2D ATP5IF1 NRARP BZW1 KRT14 SPRR2E CFL1 DDX21 HLA-B ELOVL4 TNNT1 RPL4 KRT15 CAP1 NRIP1 INHBA MT1M DSG3 CIB1 CD81 CLEC2B BNIP3 DUSP1 RPS9 IL18 ATP1A1 WDR1 CAPNS1 NHP2 RPS19BP1 CA2 PFDN2 HLA-DRB1 ALDH9A1 FHL2 TGM1 NDUFA6 IER3 CALML3 RPL3 ALDH3B2 BST2 RPS27 RPL15 EIF3L MED8 MMP28 MRPL52 FSCN1 PRDX5 GAS6 S100A16 EIF4G2 RPS28 MYCBP2 FLOT1 CST3 PLPP2 SERPINB13 EFNA3 CYB5A CD9 LSP1 BTF3 SELENOP RAB25 ACTG1 FLNA APOE KRT10 AK2 AQP3 RPL27 PDLIM4 SFN BASP1 ALDH2 ZNF750 MPZL1 NOP53 S100A10 CD74 ZFP36L1 RPL19 GPX1 CSTA AP2S1 KRT31 GADD45GIP1 RBM8A PDLIM7 GBP1 EMP1 PLLP RPS29 GPI KLK11 SERPINB4 SUB1 GPR15LG EIF3M DYNLL1 MT-CO3 HES1 IGFBP6 RPS26 TM4SF1 MIF EEF2K RPS7 THBS2 PSMB2 LGALS1 ANGPTL4 RPLP0 KRT5 EGR1 EIF4G1 JUP F3 RNF7 RPLP1 RPS2 STMN1 PHLDA1 PPP1CA KLF4 PHGDH PPP1R16A KRT6C ANKRD22 KLK10 ITPR2 DMKN ARPC1B S100A7 CDKN2A LGALS7 RPL7A STK17A CAPN2 MT-CO1 MT2A RPS21 ITGB1 RPS19 SESN3 HCFC1R1 CRIP2 ERO1A RPL10 ATP6V1G1 LGALS3 TMSB4X CAV1 TXNDC17 SULT2B1 DEFB1 HS3ST6 DCN CCNL1 EPHX3 ADH5 RPL13A CD24 CD151 NEDD8 LSM7 CFAP251 HLA-C ATOX1 SFRP1 SCD METRNL EXPH5 CLIC3 NFIC CLDN4 C1R SAA1 AP2M1 MT1X TNC SLIRP CXCL14 SLC2A1 HOPX C12orf75 PYGL CALML5 RPS3A TKT HMGB1 FGFR3 CLSTN1 TUBB4B DHRS7 HMOX2 MX1 ID3 CCND1 KRT6A KLF5 HLA-DQB1 RPL7 CTSC CYC1 LGALS3BP GATA3 GLTP CAV2 F2R CSTB COX5A PKM SYT8 RPL18A MT1H RPL9 RPS12 MTPN IFI6 RPL14 GATM PGK1 IL34 KRTDAP B2M IVL ZNF706 SLPI PSME2 LAMTOR4 BBLN DEGS2 GADD45B FABP5 SRM PLAU NACA RPL18 RPL36A RPL34 CARHSP1 KRT78 PKP3 SEM1 HBEGF ZFP36L2 NDUFB9 CCL27 RPS20 GJB6 KCNK7 CHP2 ALDH3A2 HR GSTM3 RPL12 RPS15A NDUFS6 GRN SERP1 CXCL1 RPN1 RHCG JPT1 S100A11 SRI HOMER3 UQCRC2 S100A2 MT-ND3 RPS14 SULF2 COXFA4 RPL39 MYC ACTB HDGF DEGS1 DAPL1 EIF3E LYPD3 IL1RN ORAI1 PMEPA1 IMPDH2 PTGES CTSL TPI1 DSG1 SBSN PSMD7 TIMP1 RPL35A TMEM54 TMSB10 GLUL FAT1 SDCCAG8 CD47 EIF5 RPL22 SERPINB1 HLA-DPA1 AURKAIP1 NME1 FTH1 PDZK1IP1 LY6E CLDN1 PSMA7 TXNIP RPL26 SLC6A8 TIMM13 RPL13 ATP5PF HLA-DPB1 MYH9 GNB4 PTMA RPS4Y1 RPS13 ATP5MC1 KRT16 RPL29 AKR1B10 MSN TMED10 AHNAK2 SERPINB3 NDRG1 CALM1 RPS24 HEBP2 SPINK5 TPBG RPL21 MT-ND5 SLC25A5 SH3BGRL3 BSG DDIT4 UPP1 HLA-DRA FOSB KLK7 OCIAD2 RSRP1 SAMD9 ANXA2 RPL37A MRPS15 DST CITED4 C1S RHOV RPL11 CNFN CYSRT1 FXYD5 TPT1 PI3 DUSP6 HLA-A NFIX FAM162A CRABP2 ANKRD12 TACSTD2 MAL2 KRT6B BEX3 TMEM147 PYCARD TPPP3 MSRB1 RORA ENAH DSC2 NDUFB4 ATP5F1B KYNU RPS8 UBE2L6 SLC16A1 S100A8 STAT1 NUCLEOLIN PPIB EFHD2 ATP1B1 NDUFS5 CTSD S100A6 PDPN SLC39A6 ID1 RPS11 IGFBP2 CYCS TUBA1C YWHAQ LRRC59 LDHB KRT18 P4HA2 RPL37 EZR GGCT LRRFIP1 VSIG10L2 FOS TINCR NDUFB10 ARL4A IL36G RPS18 IFITM3 DNASE1L3 PRSS3 NFKBIA TUBA1A PEBP1 CRIP1 FLNB SAT1 TENM2 TRIM29 KRT80 PSMB3 EEF1A1 NDUFS8 IER2 RPL30 HSPB1 COL17A1 CIRBP KRT17 RPL8 ZFP36 DHCR24 NFE2L2 COPZ2 JUND CBX3 NCCRP1 LAMA3 CEBPA MALL PGAM1 ELF3 TMEM45A MRPL51 RPL6 CLCA2 HNRNPA1 MYL6 DCD ATP5F1A GLRX3 PA2G4 BLMH EIF3F PLAAT4 CDH3 EIF4EBP1 RAC2 DSC1 HSP90AA1 NDUFAF8 PLEK2 PDLIM1 LTBP1 GSTP1 RPS3 IRAK1 CYP4F22 RPS6 SERINC2 TUBB6 RPL23A GTF3C6 TPM4 FBLIM1 EIF6 MAGEA4 CSRP2 RPS5 PDIA3 MT-ND2 CYBA ARPC5L MGST1 LY6D RPS25 APOL1 PITX1 IMPA2 TGFBI S100A9 GJB2 EMP2 IGFL1 ENO1 ADM RPL41 TYMP MRPL27 CD99 IFI27 PRELID1 RPL32 RDH12 ISG15 RPL5 LGALS7B SPRR2A JUNB MYO1B RPS10 STEAP4
